Gene lists read by software from the paper's tables and supplementary files (Rummagene). Names were converted to human gene symbols, whatever the organism studied; row order is not kept.

Genes (505): AARS1 ABCA1 ABCB9 ABI3 ACOT4 ACOT7 ACOX2 ACP2 ACTMAP ALDH4A1 ALG14 ALYREF ANKRD16 ANKRD22 APOBEC3B APOBEC3F APOBEC3G APOBEC3H APOBR APOL2 APOL3 ARFGEF2 ARHGAP27 ASB16 ASPM ASPRV1 ATAD3A ATF3 ATF5 ATP2A3 ATP5MC1 AUNIP AURKA AURKB AVEN BAK1 BAMBI BATF BATF2 BCL2L11 BEND4 BIK BIRC5 BLVRA BRCA1 BRI3BP BRSK1 BUB1 C1QA C1QB C1QC C2 C3AR1 CAD CADM1 CAMP CAV1 CCDC134 CCDC167 CCDC71 CCL2 CCL3 CCL8 CCNA2 CCNB1 CCNB2 CCNE1 CCNF CCR10 CD300C CD320 CD38 CDC20 CDC25A CDC25C CDC45 CDCA2 CDCA3 CDCA5 CDCA8 CDK1 CDK12 CDK5 CDKN3 CDT1 CEACAM1 CEACAM3 CENPA CENPF CENPM CENPN CEP128 CEP55 CES1 CFB CGAS CHAF1B CHEK1 CHPF CHST12 CINP CKAP2L CLDND2 CLEC1B CMPK2 COBLL1 COG7 COMTD1 COXFA4L3 CPNE5 CRELD2 CTLA4 CXCL10 CXCR3 DCPS DDR2 DEFB1 DENND5B DERL3 DHX58 DIPK1B DLGAP5 DNAAF1 DNAJC3 DNPEP DPAGT1 DPP3 DTL DUSP5 DYNC2I2 DYNLRB2 EAF2 EBP ECE2 EEF1B2 EEF2KMT EFCAB11 EIF2B5 ELOVL3 EMC9 ENTPD1 EPDR1 EPSTI1 ETFB EXO1 EXOG EXOSC4 EZH2 FANCI FARSA FBXL8 FBXO22 FBXO6 FCGR1A FEN1 FIBP FICD FIRRM FITM2 FKBP11 FKBP2 FOXM1 FXYD6 GALE GALM GALR2 GAPDH GAS6 GBP1 GBP4 GBP5 GCH1 GGH GHRHR GINS2 GINS3 GLDC GM2A GMNN GMPPA GMPPB GNGT2 GNLY GOSR2 GPBAR1 GPR84 GPRC5D GTSE1 GTSF1 GZMB H2AC17 H2AC18 H2AC20 H2AC21 H2AC8 H2AJ H2AX H2BC5 H2BC9 H3C3 H3C7 H4C14 H4C5 H4C8 HARBI1 HASPIN HAVCR2 HESX1 HIRIP3 HJURP HMMR HP HROB HSH2D HSP90B1 HYOU1 IDH2 IFI27 IFI27L1 IFI30 IFI35 IFI44 IFI44L IFI6 IGLL1 IL15RA IL1RN IL27 IL37 IL4I1 ILDR1 INAVA IRF4 IRF7 ISG15 ISG20 ISOC2 ITGB7 ITM2C JCHAIN JSRP1 JUP KCND1 KCNK12 KCTD14 KDELR2 KIF11 KIF15 KIF20A KIF2C KIF4A KIFC1 KIR2DL3 KIR2DL5A KY LAG3 LAMP3 LAP3 LAS1L LCK LCN2 LGALS3BP LGALS9 LGMN LILRA5 LMNB1 LMTK2 LRRC20 LTB4R LY6E MAFA MANF MAP4K1 MAPKAPK2 MCEMP1 MCM10 MCM2 MCM4 MCM6 MCM7 MDK MELK METTL1 MKI67 MMACHC MMP9 MND1 MOV10 MR1 MRPL16 MRPL23 MRPL4 MRPL55 MRPS18A MRPS34 MS4A4A MT1A MT1E MT1G MT2A MTFP1 MTG1 MTHFD1 MTHFD1L MTHFD2 MUC1 MX1 MYDGF MYL6B MYO1D MZB1 NAA60 NCAPG NCAPG2 NDC80 NDUFAF1 NDUFB7 NEFH NEK2 NKG7 NLRP7 NME1 NOC2L NOCT NOLC1 NOPCHAP1 NT5DC2 NTHL1 NUSAP1 OAS1 OAS2 OAS3 OASL OIP5 OPA3 ORC1 OTOF P2RY6 PACSIN1 PARK7 PARP10 PARPBP PCBD1 PCLAF PCNA PDIA4 PDIA5 PHC3 PHF19 PHGDH PIMREG PKM PLAAT2 PLAC8 PLEKHG2 PLK4 PLSCR1 PML PMM1 PMVK PNOC POC1A POLA2 POLE2 POLQ POU2AF1 POU2F1 PPARGC1B PPIB PRADC1 PRF1 PRICKLE1 PRKAR1B PRRG2 PSAT1 PSMB2 PSMB9 PTGDS PTTG1 PXMP4 QPRT RAB30 RABGGTA RAD51 RAD51D RBM4 RECQL4 RETN RGL1 RHBDD3 RNASE1 RNASE2 RNASE3 RNASEH2A RNF213 RNF25 RPL29 RPL36 RPN2 RPP25 RPS7 RRBP1 RRM2 RRP7A RRP9 RSAD2 RTP4 RUMY4 SAMD4A SAMD9L SAPCD2 SCAMP2 SCAMP5 SCO2 SDF2L1 SEC11C SECTM1 SEMA4A SEPTIN4 SERPING1 SHMT1 SIGLEC1 SIGLEC16 SIL1 SKA1 SLAMF7 SLC15A1 SLC17A9 SLC1A4 SLC25A10 SLC25A4 SLC26A8 SLC2A5 SLC35F2 SLC38A10 SLX9 SNF8 SNX5 SOCS1 SP140 SPATS2 SPATS2L SPON2 SPSB1 SPTY2D1 ST14 STAB1 STAP1 STAT1 STIL STIMATE STOML2 TAP1 TCN1 TCN2 TEDC2 TIMD4 TIMELESS TIMM10 TIPIN TK1 TLR7 TMEM119 TMEM143 TMEM214 TMIGD3 TMPO TMPRSS3 TMT1B TNFRSF13B TNFRSF17 TNFSF10 TOP2A TPX2 TRAM2 TRIM69 TRIP13 TROAP TSHR TTK TUBG1 TXNDC11 TXNDC5 TYMS UAP1 UBA5 UBAP2 UBE2C UBE2T UBR1 UCK2 UQCC2 USP54 VAMP5 VARS1 WARS1 WDR25 XAF1 XBP1 ZBP1 ZBTB32 ZMYM3 ZNF335 ZNF593 ZNHIT2
Column: Table_1.xlsx-S3-DEGs-Unnamed_18

Genes (1946): AARS2 ABCA1 ABCA12 ABCC6 ABCD1 ABCG1 ABHD2 ABI3 ABTB2 ACO2 ACOT9 ACP2 ACRBP ACSL1 ACSL4 ACTA2 ACTL6B ADAM17 ADAMTS17 ADAP2 ADAR ADCY4 ADCYAP1R1 ADD1 ADGRE1 ADGRE5 ADGRG3 ADGRL1 ADH4 ADI1 ADM ADORA1 ADPRH ADPRS ADRA1B ADRA1D ADRA2A ADRA2C ADSS1 AFTPH AGAP2 AGBL5 AGL AGPAT2 AGTRAP AHSG AIM2 AK2 AKAP7 AKAP9 AKIRIN2 ALDH3B1 ALDH4A1 ALDH8A1 ALG11 ALOX12 ALPG ALPI AMIGO1 ANAPC11 ANGPTL4 ANKFY1 ANKLE1 ANKRD22 ANKRD33 ANKRD44 ANKRD53 ANO7 ANP32A ANXA3 ANXA4 AOAH AOC1 AP1M2 AP2A1 AP5B1 APH1A APOBEC3A APOBEC3F APOBEC3H APOBR APOC3 APOF APOL1 APOL2 APOL3 APOL5 APOL6 AQP12A AQP7 AQP9 ARAP2 ARC ARF1 ARF6 ARHGAP11A ARHGAP12 ARHGAP17 ARHGAP18 ARHGAP25 ARHGAP27 ARHGAP30 ARHGAP35 ARHGEF11 ARID4B ARL11 ARL5B ARL6IP1 ARLN ARMC6 ARPC2 ARRB1 ARRB2 ARSB ARX ASAH1 ASB10 ASB16 ASCC3 ASCL2 ASGR2 ASH1L ASPHD2 ASPRV1 ATAD1 ATAT1 ATF3 ATF4 ATF5 ATF7IP ATG3 ATG4D ATP13A2 ATP1A2 ATP1A4 ATP1B3 ATP6V0B ATP6V0D2 ATP8B4 AXL AZI2 B3GAT1 B4GALT5 BAGE5 BAK1 BAMBI BANF2 BARX2 BATF2 BATF3 BAX BAZ2A BCAM BCAN BCAS2 BCHE BCL11B BCL2A1 BCL2L11 BCL9 BDKRB1 BEND7 BIK BIN2 BIRC3 BLNK BLOC1S6 BLTP2 BLVRA BLVRB BLZF1 BMP6 BMP8B BNIP3L BOK BPI BPIFA1 BRCA2 BRSK1 BRWD3 BST1 BST2 BTG4 BTK BTN3A1 BTN3A3 C11orf68 C14orf119 C16orf46 C16orf86 C17orf58 C18orf32 C19orf12 C1D C1GALT1 C1GALT1C1 C1QA C1QB C1QC C1QL2 C1orf162 C2 C2orf76 C3AR1 C4orf33 C5 C6orf62 C6orf89 CA9 CACFD1 CACNA1A CACNA1B CACNA1E CACNA1I CACNG1 CACNG7 CACYBP CADM4 CALHM6 CALY CAMK1G CAMK2A CAMKK2 CAMKV CAMTA2 CAPG CAPN3 CAPN9 CARD16 CARS1 CARS2 CASP1 CASP4 CASP5 CASP7 CASZ1 CATIP CBFA2T3 CBS CBX3 CC2D1A CCBE1 CCDC142 CCDC186 CCDC22 CCDC43 CCDC60 CCDC7 CCDC85B CCDC97 CCL1 CCL16 CCL2 CCL28 CCL3 CCL3L1 CCL3L3 CCL8 CCN5 CCNT2 CCR1 CCR9 CCT3 CD14 CD163 CD164 CD1D CD274 CD2AP CD300A CD300C CD36 CD37 CD38 CD40 CD48 CD53 CD68 CD69 CD74 CDC14B CDC42EP2 CDCP1 CDH23 CDK18 CDKN1A CDKN1C CEACAM1 CEACAM19 CEACAM3 CEBPD CEND1 CENPA CEP63 CES1 CES2 CETP CFAP47 CFAP58 CFB CFD CFH CFL2 CFLAR CFP CGAS CHAC1 CHAD CHAT CHKA CHMP5 CHRAC1 CHRNA10 CHRNA2 CHRNE CHST1 CIMIP5 CIRSR CISH CLCN1 CLDN23 CLEC12A CLEC18B CLEC18C CLEC1A CLEC1B CLEC3B CLEC4C CLEC4D CLEC4G CLEC5A CLEC7A CLIC2 CLN6 CLRN3 CLSTN2 CLTCL1 CLUH CMBL CMKLR1 CMPK2 CMTM5 CMTR1 CNEP1R1 CNIH2 CNIH4 COA6 COL11A2 COL20A1 COL2A1 COL4A6 COL8A2 CORO1A COTL1 COX18 COX8C COXFA4L3 CPEB3 CPEB4 CPLANE2 CPLX1 CPLX3 CPSF7 CPZ CR1 CREB3 CREBBP CRISP2 CRMP1 CRTC2 CRYBA1 CSF2 CSF2RB CSF3R CSNK1A1 CSNK1G2 CSRNP1 CTBS CTPS2 CTR9 CTSA CTSD CTSE CTSH CTSL CTSV CTSZ CTXN1 CUL1 CWC22 CXCL10 CXCR1 CXCR4 CXorf38 CYBB CYGB CYP26A1 CYP4A11 CYP51A1 CYP8B1 CYRIA CYRIB CYSLTR1 CYSTM1 CYTH2 CYTH3 CYTH4 DAAM2 DACH1 DCHS1 DCLRE1C DCN DCTN1 DDAH2 DDB2 DDHD1 DDX17 DDX6 DDX60 DECR1 DEDD DEDD2 DEFB1 DEFB123 DENND1A DGKD DHPS DHRSX DHX58 DICER1 DIDO1 DIP2A DISC1 DLEC1 DLX2 DLX3 DLX4 DNAAF1 DNAAF11 DNAH5 DNAJC1 DNAJC13 DNAJC28 DNPEP DOCK8 DOHH DOK2 DOK3 DPPA4 DSCAM DSCC1 DTWD2 DTX3L DUSP11 DUSP15 DUSP19 DUSP3 DUSP5 DUSP6 DYNLT1 DYSF DZIP1L DZIP3 EAF1 EAPP ECE1 EDEM2 EFNA3 EFNA4 EFS EGFR EGR3 EHMT2 EID2B EIF1AD EIF2AK2 EIF2S2 EIF3C EIF4E EIF5 ELAVL2 ELAVL3 ELF1 ELF2 ELF4 ELK4 ELMOD3 ELOVL3 ELOVL4 ELOVL7 EMC10 EMILIN2 EN1 ENPP2 EPB41L3 EPB41L4B EPCAM EPDR1 EPHA8 EPHB2 EPHX1 EPHX3 EPSTI1 ERC1 ERI3 ERICH3 ERLIN1 ERP44 ESAM ESCO1 ETFBKMT ETFRF1 ETNK2 ETV6 EVI2A EVI2B EWSR1 EXO5 EXOC3L1 EXOC3L2 EXOC4 EXOG EXOSC9 EXT1 EYA2 FA2H FAABTP FAM107A FAM131B FAM174A FAM178B FAM209B FAM234B FAM241A FAM53A FAM8A1 FAR2 FAS FAXC FBXO16 FBXO2 FBXO42 FBXO6 FBXO9 FBXW7 FCER1G FCF1 FCGR1A FCGR2A FCGR2B FCGR3A FCGR3B FCN1 FES FFAR2 FGD3 FGD4 FGF13 FGFBP3 FGFR3 FGL2 FGR FIBP FIGLA FKBP10 FKBP2 FKBP4 FLI1 FLNA FLVCR2 FNDC3A FOSL2 FOXC1 FOXM1 FPR1 FPR2 FUNDC2 FUT6 FUT7 FXR2 FXYD2 FXYD6 FXYD7 FYB1 FYTTD1 FZD2 FZD8 GAA GAB2 GABARAPL2 GADD45B GADD45GIP1 GALE GALM GALNS GALNT14 GALNT3 GALNT6 GAPDH GAS6 GAST GBA1 GBP1 GBP2 GBP3 GBP4 GBP5 GBP6 GCC1 GCH1 GCLM GCNT2 GDAP1L1 GDNF GDPD2 GDPD4 GHSR GIMAP1 GIMAP2 GIMAP4 GIMAP7 GIMAP8 GJB3 GKN2 GLIPR1L2 GLIS3 GLP1R GLRA1 GLRX GLT1D1 GLT6D1 GLT8D1 GLYAT GM2A GMFG GNA13 GNA14 GNAT1 GNB2 GNB4 GNG5 GNGT2 GNLY GOLGB1 GOLM1 GOLT1B GORASP1 GOSR1 GP6 GP9 GPA33 GPANK1 GPAT4 GPATCH8 GPBAR1 GPBP1 GPBP1L1 GPER1 GPKOW GPR141 GPR149 GPR35 GPR65 GPR84 GRAP2 GRB2 GRB7 GREB1 GRIN3A GRIPAP1 GRN GSK3A GTF2A1 GTF2H1 GTF2I GTPBP1 GTPBP10 GTPBP2 GTSF1 GUCA2A GUCY1A1 GZMB H1-0 H1-2 H2AB2 H2AC18 H2AC20 H2AC21 H2AC7 H2AC8 H2AJ H2BC21 H2BC5 H2BC9 H3-5 H3C4 H3C7 H4C14 H4C5 H4C8 HAAO HACD4 HAPLN3 HARBI1 HAUS2 HAUS4 HAVCR2 HBE1 HCAR2 HCCS HCK HECTD2 HELZ2 HERC5 HERPUD2 HES1 HES4 HESX1 HEXD HEY1 HHATL HHEX HIF1A HIF3A HILPDA HIVEP2 HK2 HK3 HLA-A HLA-DRB1 HLA-DRB3 HLA-E HLA-F HLA-G HLX HM13 HMGB2 HMGCS2 HMGN3 HMOX1 HNRNPC HNRNPCL1 HNRNPH3 HNRNPLL HOXA6 HOXC10 HOXC11 HOXD4 HP HPN HPSE HPSE2 HR HS1BP3 HS3ST3B1 HS3ST6 HSD17B13 HSD3B7 HSF1 HSH2D HSPA1A HSPA1B HSPA4 HSPB1 HSPB9 HSPG2 HTR3A HYCC2 HYKK IDH2 IDO1 IFI16 IFI27 IFI27L2 IFI30 IFI35 IFI44 IFI44L IFI6 IFIH1 IFIT1 IFIT2 IFIT3 IFIT5 IFITM1 IFITM3 IFT56 IGF2BP3 IGFL3 IGLL1 IGSF6 IKBKB IL10 IL15RA IL16 IL17C IL17RD IL17REL IL18R1 IL18RAP IL1B IL1R1 IL1RN IL24 IL27 IL2RG IL37 IL4I1 ILDR2 ILK INO80 INPP5D INS INSL3 INSM1 IQCN IQSEC2 IQSEC3 IRAK3 IRF2 IRF4 IRF5 IRF7 IRF9 IRX6 ISG15 ISG20 ISLR ISYNA1 ITGA2B ITGAM ITGB5 ITM2B ITPK1 ITPRIP ITPRIPL2 ITSN2 IVD JAK2 JAK3 JHY JOSD2 JPH1 JPH3 JPH4 JUP KAT2B KATNBL1 KCMF1 KCNA6 KCND1 KCND3 KCNE5 KCNG4 KCNJ15 KCNJ2 KCNK13 KCNK6 KCNMB1 KCTD12 KCTD13 KCTD14 KCTD17 KCTD7 KDF1 KDM1B KDM2B KDM6A KDM6B KDR KIAA0319L KIAA0408 KIAA1958 KIF18A KIF1B KIR2DL1 KIR2DL3 KIR2DL4 KIR2DL5A KIR2DS5 KIR3DL1 KIR3DL2 KIR3DL3 KIRREL3 KLF15 KLF16 KLHDC8B KLHL18 KLHL26 KLHL27 KLHL5 KLK1 KNDC1 KPNA2 KRT3 KRT33B KRT36 KRT71 KRT75 KRTAP10-11 KRTAP10-2 KRTAP10-4 KRTAP10-8 KRTAP5-10 KY KYNU LACC1 LACTB LAG3 LAMA3 LAMP3 LAP3 LAPTM4A LAPTM5 LAT2 LATS2 LCN2 LCTL LELP1 LENG8 LEP LFNG LGALS12 LGALS3BP LGALS8 LGALS9 LGALS9B LGALSL LHFPL2 LHX3 LHX4 LHX6 LILRA2 LILRA3 LILRA5 LILRB1 LILRB2 LILRB3 LILRB5 LIMD2 LIMK2 LIMS1 LIN7A LIPJ LMAN2 LMNB1 LMO2 LMTK2 LPIN2 LRG1 LRIF1 LRP1 LRP10 LRP2BP LRRC25 LRRC59 LRRC71 LRRCC1 LRRK1 LRRK2 LSM6 LST1 LTB4R LTK LY6E LY86 LYN LYPD6B LYSMD3 M1AP MAB21L2 MAFA MAFB MAFF MAG MAGEB3 MAGED2 MAK MANBAL MAP3K11 MAP3K14 MAP3K4 MAPK10 MAPK15 MAPK7 MAPK8IP2 MAPKAPK2 MARCHF1 MARCHF2 MARCO MARK2 MASTL MATN2 MAVS MAX MBD3L1 MBNL3 MBOAT7 MCEMP1 MCHR2 MCL1 MCRS1 MCTP1 MCTS1 MDK MEAK7 MED18 MED22 MEF2A MEFV MEGF9 MEP1B MERTK METRNL METTL21A METTL2B MFAP3 MFAP4 MFSD12 MGAT1 MIA3 MICALL1 MICB MID1 MIER2 MIGA1 MINDY1 MINDY4 MLKL MLLT10 MLPH MLST8 MLX MMP24 MMRN1 MNDA MOB1A MOB1B MOB3C MORC1 MOSPD2 MOSPD3 MOV10 MPHOSPH10 MPI MPLKIP MPV17L MPZL3 MR1 MRAP MRGPRD MRM2 MROH8 MRPL10 MRPL16 MRPL19 MRPL38 MRPL44 MRPL57 MS4A15 MS4A4A MS4A6A MSH5 MSL2 MSR1 MT1A MT1E MT1G MT2A MTF1 MTG2 MTHFD1 MTHFD2 MTRES1 MTRR MUC21 MUCL1 MUCL3 MUSTN1 MVB12B MVP MX1 MX2 MXD1 MYBPC3 MYD88 MYEOV MYH14 MYL1 MYO18A MYO1F MYO1G MYO3B MYO7B MYOF MYRF NAA60 NAALADL2 NACC1 NAGK NAGS NAIP NALF2 NANS NAPA NAPG NAPSA NBN NCF1 NCF2 NCF4 NCOA1 NCOA7 NDC80 NDUFAF7 NDUFS2 NECTIN2 NEFL NELL1 NETO1 NEUROG3 NEXN NFAM1 NFAT5 NFATC1 NFE2L3 NFIC NFIL3 NFKB2 NFKBIB NFKBIE NFYB NHLH1 NIBAN2 NIT1 NKAP NKIRAS2 NLK NLRC4 NME2 NME8 NOD2 NODAL NOM1 NOP9 NPDC1 NPR1 NPSR1 NR1D1 NR1H3 NR2C2 NRBP1 NRG3 NSD1 NSD3 NSG2 NSL1 NSMCE3 NSUN6 NT5C2 NT5C3A NTNG2 NUB1 NUDT17 NUTF2 NXNL1 NXT2 OAS1 OAS2 OAS3 OASL ODF4 OGFR OLFML3 OLR1 OMA1 OPN3 OPRL1 OPRM1 OR1J1 OR1L8 OR2A14 OR2AK2 OR2B2 OR2D3 OR2H2 OR4A15 OR4C13 OR4C16 OR4D1 OR4D5 OR4D6 OR51M1 OR51S1 OR52B6 OR52D1 OR52K2 OR52W1 OR56B4 OR6F1 OR6M1 OR8D1 OR8H3 ORMDL2 OSBPL2 OSBPL5 OSCAR OSM OTOF OTP OTUD5 OTULINL P2RX6 P2RY13 P2RY14 P2RY2 P2RY6 PADI1 PADI2 PAEP PAK2 PALB2 PAPOLG PARD6B PARP10 PARP12 PARP14 PARP8 PARP9 PATE2 PATL1 PAX9 PCDHB9 PCGF3 PCGF5 PCYOX1L PDAP1 PDCD10 PDE4A PDE5A PDGFA PDIA4 PDLIM5 PDYN PEX11A PGAM4 PGPEP1 PHACTR1 PHACTR2 PHEX PHF11 PHF3 PHLDB1 PI4K2B PIGX PIK3AP1 PIK3C3 PIK3CA PILRA PIP4K2C PITX2 PIWIL4 PJA1 PKD2L1 PKN1 PKN2 PKP2 PLA2G15 PLA2G3 PLA2G4C PLA2G6 PLAA PLAC8 PLAUR PLBD1 PLCL1 PLD2 PLEC PLEK PLEKHB2 PLEKHO2 PLIN5 PLSCR1 PLTP PLXDC2 PMAIP1 PML PNKD POLH POLR1G POLR2M POM121L12 POMK POTEA PPARG PPARGC1B PPBP PPCDC PPIB PPIF PPIL2 PPIL3 PPM1K PPM1L PPP1R10 PPP1R15B PPP1R27 PPP2R1B PRAF2 PRAM1 PRAMEF10 PRDM1 PREX1 PRF1 PRICKLE2 PRKACB PRKACG PRKAG2 PRKCB PRKD2 PRMT2IP PRMT8 PRR11 PRR14L PRR3 PRRG4 PRXL2C PSCA PSEN2 PSG9 PSMA3 PSMA4 PSMB8 PSMB9 PSME1 PSORS1C1 PSTPIP2 PTAFR PTCRA PTGDS PTGIR PTGR2 PTH2 PTK2B PTMA PTP4A1 PTPA PTPN18 PTPRA PTPRC PTPRO PXN QKI QNG1 QRICH1 QSOX1 QTRT2 RAB11FIP1 RAB13 RAB1B RAB20 RAB24 RAB33B RAB3D RAB41 RAB5C RAB6A RAB6B RABGGTA RAD51 RAD51B RALGAPA2 RANBP9 RANGRF RAP1B RAPGEFL1 RASGRP3 RASSF6 RAX2 RBBP9 RBCK1 RBM28 RBM44 RBM47 RBMS2 RBMXL1 RCHY1 RDH8 REG1A REL RELB REM1 REM2 RENBP REPIN1 REPS2 RER1 RERE RESF1 RETN RFK RGL1 RGMA RGS1 RHBDD3 RHBDF2 RHBDL2 RHOB RHOT1 RIC8B RICTOR RIGI RIN1 RIN2 RIN3 RIPK3 RMI2 RNASE1 RNASE2 RNASE3 RNASEH2B RNF122 RNF13 RNF130 RNF135 RNF19A RNF19B RNF213 RNF24 RNF39 RNH1 RO60 ROPN1B RORA RPGR RPL10L RPN2 RPP25 RPP38 RPS6KA6 RPS6KC1 RRAGD RRBP1 RRP7A RSAD2 RSF1 RSPH9 RSRP1 RSU1 RTKN RTN4 RTP2 RTP4 RUFY3 RUFY4 RUMY4 RUNX1 RUNX1T1 RWDD2B RXRG S100A1 S100A11 S100A12 S100A8 SAA4 SACK1F SAMD4A SAMD8 SAMD9 SAMD9L SAMSN1 SAP30L SASH3 SAT1 SAT2 SAXO6 SBF2 SBK1 SBNO2 SCAF1 SCAMP4 SCAND1 SCARF1 SCFD2 SCGN SCIMP SCLT1 SCO2 SCP2 SCRT1 SCRT2 SDHAF3 SDSL SEC24D SECTM1 SELENON SELL SELP SEMA4A SEMA6B SENP7 SEPTIN4 SEPTIN6 SEPTIN7 SERINC3 SERPINA1 SERPING1 SESTD1 SETX SFMBT2 SFPQ SFXN2 SGPP2 SH2B2 SH2D3C SH3TC1 SHFL SHISA5 SIAE SIGLEC1 SIGLEC11 SIGLEC12 SIGLEC16 SIGLEC5 SIGLEC7 SIL1 SIPA1L1 SIPA1L2 SIPA1L3 SIRPB1 SIRPD SIRT2 SIRT3 SKAP2 SLA SLAMF7 SLAMF8 SLC13A2 SLC14A1 SLC15A1 SLC16A3 SLC1A3 SLC22A15 SLC22A16 SLC22A17 SLC22A4 SLC23A1 SLC24A1 SLC24A3 SLC24A4 SLC25A28 SLC25A34 SLC25A45 SLC25A47 SLC26A1 SLC26A8 SLC27A3 SLC28A1 SLC2A14 SLC2A9 SLC34A1 SLC36A1 SLC38A10 SLC38A7 SLC39A7 SLC43A3 SLC49A3 SLC4A1AP SLC50A1 SLC52A3 SLC5A8 SLC5A9 SLC66A1 SLC67A2 SLC68A1 SLC6A12 SLC6A13 SLC6A6 SLC71A1 SLC9A8 SLCO1A2 SLCO3A1 SLFN5 SLX1A SLX1B SMARCD3 SMC3 SMCO4 SMG8 SMIM14 SMIM3 SMOC1 SMPD1 SMU1 SMYD5 SNAPC1 SNF8 SNN SNRNP35 SNRPD2 SNTB1 SNURF SNW1 SNX20 SOCS1 SOCS3 SORD SOST SOX12 SOX8 SP100 SP110 SP140 SP140L SP3 SP8 SPACA4 SPACDR SPATA13 SPATA2L SPATS2L SPHKAP SPI1 SPICE1 SPOCD1 SPON2 SPRR4 SPRYD4 SPTA1 SPTBN5 SQOR SRC SRGAP2 SSTR2 ST14 ST6GAL1 ST8SIA4 STAB1 STAC3 STAG3 STAP1 STARD3 STARD8 STAT1 STAT2 STBD1 STH STIMATE STK17A STK17B STOM STOML1 STPG3 STRIP1 STX11 STX16 STX17 STX3 STXBP1 SUFU SULT1A1 SULT2B1 SUMO1 SWT1 SYAP1 SYF2 SYMPK SYN2 SYNE1 SYNGAP1 SYNJ1 SYT5 SYTL2 SYTL3 TAF1 TAF1D TAL2 TANK TAOK2 TAP1 TAPBP TARS2 TAS2R16 TAS2R3 TASL TBC1D2 TBC1D23 TBC1D32 TBKBP1 TCF4 TCF7L2 TCL1B TCN1 TCN2 TCP1 TDP1 TDP2 TDRD7 TDRD9 TENT5A TERF1 TFAP2A TFE3 TFEB TFF1 TFG TGM1 TGM2 TGM7 THAP8 THBS3 THEMIS2 THSD1 TIMM10 TIMM8B TIMP2 TLCD1 TLNRD1 TLR1 TLR2 TLR4 TLR5 TLR7 TMC4 TMCC2 TMCC3 TMEM102 TMEM121B TMEM140 TMEM151A TMEM156 TMEM164 TMEM176A TMEM176B TMEM217 TMEM231 TMEM268 TMEM45B TMEM51 TMEM59L TMEM62 TMEM63B TMEM63C TMEM88 TMOD3 TMPO TMPPE TMPRSS11D TMSB4X TMT1A TNFAIP2 TNFAIP3 TNFRSF1B TNFRSF8 TNFSF10 TNFSF13 TNFSF13B TNIP3 TNK2 TNNI1 TNNT2 TNS4 TOM1 TOMM40L TOMM70 TONSL TOP1 TOPORS TOR1B TOX4 TP53I13 TP53I3 TPK1 TPM4 TPSG1 TRAFD1 TRAIP TREML1 TREML2 TRIM13 TRIM14 TRIM15 TRIM21 TRIM22 TRIM26 TRIM29 TRIM3 TRIM38 TRIM48 TRIM5 TRIM56 TRIM6 TRIM69 TRIM7 TRIO TRIOBP TRMT11 TRMT1L TRMT2A TRMT6 TRPM8 TSC22D1 TSLP TSNAX TSPAN10 TSPAN14 TSR1 TTC21A TTC22 TTC7B TTC8 TTN TTYH3 TUBB3 TUFT1 TUT7 TXN2 TXNIP TXNL1 TYMP TYROBP U2AF1 UBA7 UBALD2 UBAP2 UBE2D1 UBE2L6 UBE2R2 UBOX5 UBQLNL UBXN11 UBXN2A UCN3 UEVLD UFM1 UGP2 ULK2 UNC13A UNC80 UNC93B1 UQCC1 USH1G USP10 USP20 USP25 USP43 USP49 USP54 USP6 UTP23 UTS2R VAMP1 VAMP5 VAV1 VAV3 VAX2 VEGFA VEGFB VGLL2 VMA12 VN1R2 VNN1 VPS13B VPS13C VPS8 VRK2 VSIG2 VSIR VSX2 VWA5A WARS1 WAS WASHC4 WBP1 WDFY1 WDR17 WDR27 WDR44 WHRN WIPF1 WSB1 WSB2 WWOX WWP2 XAF1 XIAP XPNPEP2 XPO6 XRN1 YAF2 YIPF2 YIPF4 YTHDC1 ZAN ZBP1 ZBTB2 ZBTB7A ZBTB7B ZC3H8 ZC3HAV1 ZC3HAV1L ZCCHC2 ZDHHC24 ZFYVE1 ZFYVE26 ZKSCAN1 ZMYM3 ZMYND12 ZNF114 ZNF124 ZNF140 ZNF155 ZNF197 ZNF200 ZNF274 ZNF28 ZNF320 ZNF366 ZNF385A ZNF418 ZNF436 ZNF438 ZNF485 ZNF503 ZNF557 ZNF57 ZNF577 ZNF579 ZNF580 ZNF585A ZNF592 ZNF600 ZNF626 ZNF662 ZNF669 ZNF680 ZNF682 ZNF684 ZNF70 ZNF703 ZNF766 ZNF773 ZNF79 ZNFX1 ZNRF4 ZYX
Column: Table_1.xlsx-S3-DEGs-Unnamed_22

Genes (498): AAAS ABCB9 ABHD14A ABLIM1 ACACA ACACB ACAT2 ACBD6 ACOT7 ACP6 AGMAT AHCY AHI1 AKR1B1 ALDH18A1 ALDH4A1 ALDH6A1 ALG14 ALG5 ALG9 ANKRD16 APIP APOM ARL1 ARMC5 ASB16 ASF1B ASNS ASPM ATAD2 ATP5MC1 ATP6V0E2 ATP8B2 ATRIP ATRN AURKA AURKB AVEN B4GAT1 B9D1 BAIAP2L2 BCCIP BCL2L12 BCS1L BIRC5 BIVM BLM BOLA3 BRCA1 BUB1 BYSL C12orf43 C12orf57 C1QTNF6 C1orf74 C4orf46 CABLES2 CACNA1I CACNA2D4 CAD CARMIL2 CBR3 CCDC102A CCDC106 CCDC167 CCDC25 CCDC34 CCNB2 CCNE1 CCNF CD19 CD27 CD320 CD3D CD70 CD79A CDC20 CDC25A CDC45 CDCA5 CDCA7 CDCA8 CDK1 CDK12 CDKN3 CDR2 CDT1 CELSR3 CENPM CENPV CENPW CEP131 CEP55 CEP78 CFAP410 CFAP68 CHAF1A CHAF1B CHEK1 CHEK2 CLYBL CPNE5 CRTAP CSDE1 CSE1L CSNK1E CTLA4 CTPS1 CUTA CXCR3 CXCR6 CXXC5 DCTPP1 DDX11 DHCR24 DHCR7 DLGAP5 DNAAF10 DNAJC9 DNHD1 DNPH1 DONSON DPH5 DPH7 DPM3 DRC4 DSCC1 DTL DUSP14 DUT DYNC2I2 DYNLT2B EBNA1BP2 EBP EEF1AKMT1 EEF1B2 EEF2KMT EEIG1 EIF2D ELAVL1 ENDOG ENO3 ENOSF1 ENOX2 EXOSC7 EZH2 FABP5 FAHD2B FAM162A FANCE FANCG FANCI FASN FBL FBLN7 FBXL8 FBXO31 FEN1 FIRRM FKBP11 FKBP2 FMNL3 FOXRED1 FTSJ1 FUT8 GADD45GIP1 GAR1 GEMIN4 GGH GINS2 GINS3 GLDC GLI4 GMNN GNL3 GOT1 GPATCH4 GPR183 GPR19 GPX7 GTPBP3 GTSE1 H4C3 HACD3 HADH HARS1 HAUS5 HERC2 HILPDA HINT2 HJURP HMBS HMGA1 HMMR HOOK1 HOXB7 HRAS HROB HSD17B8 ID3 IDE IFI27L1 IFNLR1 IL21R IL32 IMPDH2 INCENP ISOC2 ITM2A ITM2C JCHAIN KIF11 KIF22 KIFC1 KLHL14 KLHL3 KPNA2 LAMA5 LARP1B LCK LDHB LEO1 LIME1 LIN7B LMNB2 LMNTD2 LY9 LYRM4 MAGED1 MAP4K1 MCAT MCM10 MCM2 MCM3 MCM4 MCM5 MCM6 MCM7 MEI1 MELK METTL1 METTL2A METTL6 MFGE8 MIF MIS18A MLEC MMACHC MRFAP1L1 MRPL12 MRPL4 MRPL48 MRPL52 MRPL55 MRTO4 MSH5 MTFP1 MTHFD1 MTHFD1L MVK MYBBP1A MYL6B MZB1 NABP2 NCAPD3 NCAPG NCAPG2 NCAPH2 NDUFB7 NEK2 NET1 NLRP7 NME1 NOP16 NPM3 NR3C2 NT5DC2 NUCKS1 NUSAP1 NXPE3 OCIAD2 OSBPL10 OXCT1 OXNAD1 P3H1 PAICS PAOX PARD6A PARP2 PARPBP PCLAF PCNA PDCD1 PDCD2L PDIA5 PDXP PEBP1 PECR PEMT PFAS PHF19 PHGDH PIAS2 PIMREG PLEKHB1 PLXNA3 PNKD PNOC POLA1 POLD1 POLD2 POLR1B POLR1E POMT1 POU2AF1 PPIA PPP1R16A PPP2R3B PRC1 PRKDC PRMT1 PRXL2B PSAT1 PSMG1 PTTG1 PXMP2 PYCR3 PYROXD2 QPRT RAB30 RACGAP1 RAD54L RADX RANBP1 RCCD1 RCL1 RFC3 RFC4 RFC5 RHOBTB3 RNASEH2A RNFT2 RPF2 RPL10A RPL13 RPL23A RPL29 RPL3 RPL36 RPL5 RPLP0 RPN2 RPS18 RPS21 RPS24 RPS26 RPS4X RPS5 RPS7 RRAS2 RRM1 RRM2 RRP15 RTN4IP1 RUVBL1 SAPCD2 SARS2 SDF2L1 SEC11C SEH1L SEL1L3 SELENOM SEPTIN1 SEPTIN11 SETD6 SFXN4 SH3PXD2A SHISAL2A SHMT1 SHMT2 SIGMAR1 SIRPG SIRT4 SIT1 SIX5 SKA1 SKAP1 SLC25A35 SLC25A4 SLC35F2 SLC38A1 SLC39A14 SLC41A1 SLC7A1 SLC7A5 SLC7A6 SMC2 SMDT1 SMYD3 SNAP47 SNRNP25 SPATS2 SPDL1 SPG7 SRM SRPRB ST7 STIL STMN1 STN1 STOML2 STRBP STT3A SUV39H1 TADA2A TAF4B TAF6L TARBP2 TAS2R10 TCEA3 TCF19 TCF3 TCTN3 TECR THOP1 THUMPD3 TIMM21 TIMM44 TIPIN TK1 TKFC TMEM106C TMEM14A TMEM177 TMEM204 TMEM223 TMEM238 TMEM8B TMEM97 TMPO TNFRSF13B TNFRSF17 TNIP3 TOM1L2 TOMM40 TOP2A TOP6BL TRABD2A TRAP1 TRIP13 TRMT61B TSPYL2 TSTD1 TTLL5 TUBGCP5 TXNDC5 TYMS UAP1 UAP1L1 UBA2 UBA5 UBE2C UBE2G1 UBE2T UBE3D UBQLN3 UCK2 UHRF1 UNG UPF3A UPP1 UQCC2 UQCC5 USP13 USP46 VARS1 VEGFB VPREB3 VRK1 WDCP WDR12 WDR4 WDR54 WDR90 WFS1 YIF1A ZMYND19 ZNF121 ZNF275 ZNF343 ZNF416 ZNF574 ZNF593 ZNF77 ZNF827 ZNRD2 ZSCAN5A ZWINT
Column: Table_1.xlsx-S3-DEGs-Unnamed_24

Genes (816): AADACL3 ABCA1 ABCD1 ABHD3 ABTB2 ACOD1 ACOT9 ACSL3 ADAR ADCY2 ADCY7 ADGRE5 ADGRG3 ADIPOR1 ADM AFF1 AGRN AGXT AIM2 AKAP7 AKIRIN2 ALDH1A2 ALDH3B1 ALKAL1 ALOX15B ALPI AMER3 ANKFY1 ANKRD30A ANXA3 AOC2 AP4S1 APBB1 APLN APOBEC4 APOL1 APOL6 AQP9 ARFGEF3 ARHGAP17 ARHGAP25 ARHGAP35 ARHGEF1 ARHGEF40 ARID4B ARID5A ARK2N ARL5B ARMCX3 ARMH4 ARRDC3 ATF3 ATP8B4 AVIL AZI2 B3GALNT1 B4GALT5 BATF2 BATF3 BAZ1A BCL2L1 BHMT BICD2 BNIP3L BNIP5 BPIFA1 BPY2 BRME1 BRSK1 BST2 BTBD9 BTNL8 C10orf120 C17orf67 C19orf38 C4orf33 C5 C9orf72 CA2 CABP1 CACNA1A CACNA1E CADM4 CAMK1D CARD16 CASP1 CASP4 CASP5 CASP8 CCDC146 CCER1 CCL2 CCL20 CCL3 CCL3L1 CCL8 CCNG2 CCNJL CCR1 CCRL2 CCZ1 CD1D CD274 CD276 CD2AP CD300A CD300E CD300LD CD300LF CD55 CD68 CD69 CD74 CDC42EP2 CDH24 CDKL1 CDKN2C CDKN2D CDY1B CEACAM1 CFAP58 CFB CH25H CHMP5 CHST7 CLDN18 CLDN23 CLEC18A CLEC7A CMKLR1 CMPK2 CMTM3 CMTM6 CNTN6 COL9A2 COLQ COXFA4L3 CPEB2 CPEB3 CPNE8 CREB3L1 CRNN CSF2RB CSF3R CSRNP1 CTSL CXCL10 CXCL11 CXCR1 CXCR2 CYP4Z1 CYSTM1 DAB2IP DAPP1 DCK DDX60 DDX60L DEFB1 DEFB108B DENND2B DENND5A DGKB DHRSX DHX58 DIP2B DIPK2A DLEU7 DLG3 DLK2 DLL1 DLX4 DMXL2 DNAAF1 DNAH14 DNAJA1 DOCK8 DPF3 DPT DTX3L DUSP1 DUSP15 DUSP6 DYNLT1 DYRK2 DYSF DZIP1L ECM1 EHD2 EIF2AK2 ELF1 ELF4 ELMO2 EMILIN2 EPAS1 EPB41L3 EPHA8 EPSTI1 ERBIN ERICH3 ERICH5 ETS2 ETV7 EVI2B EXOC3L1 EXT1 EXTL3 F11R F2RL1 F3 FADS6 FAM110C FAM241A FAM8A1 FAP FAR2 FARP1 FAXDC2 FBXO7 FCGR2A FCGR2B FCGR3A FERD3L FFAR2 FFAR3 FGL2 FHAD1 FILIP1L FKBP15 FMNL2 FNIP2 FOXC1 FOXP4 FPR1 FPR2 FRMD3 FUT4 GAB2 GABRA5 GADD45B GAGE12J GAGE4 GAK GALM GBP1 GBP4 GCA GCH1 GCNT2 GHRHR GIMAP4 GIMAP8 GK GLUL GMPR GNAQ GNB4 GNG10 GORASP1 GPBP1 GPD2 GPM6B GPR141 GPR155 GPR162 GPR27 GPR3 GPR45 GRAMD1B GRB14 GRIA3 GRIK2 GRIN3A GRINA GRN GTPBP2 GUCY1A1 GUCY1B1 H2AC19 H2BC21 H3-5 HAGH HAPLN1 HAUS4 HBE1 HEG1 HELZ2 HEMGN HERC4 HERC5 HERC6 HES4 HESX1 HHEX HIF1A HINT3 HIVEP1 HK1 HK2 HLA-C HLX HMGA2 HNF4A HORMAD1 HOXC10 HPCAL1 HPSE HSD17B11 HSPA1A HSPA1B HSPA6 HSPB9 HYAL4 IDO1 IFI16 IFI35 IFI44 IFI44L IFI6 IFIH1 IFIT1 IFIT2 IFIT3 IFIT5 IL18R1 IL1B IL1R1 IL1RAP IL1RN IL2 IL27 IL36G IL4I1 IL6R IRF2 IRF7 ISG15 ISLR ITGB5 ITLN2 ITM2B ITPK1 ITPRID2 ITPRIP JAK2 JMJD1C JUNB JUP KANK1 KANSL1L KCNAB1 KCND3 KCNE2 KCNJ10 KCNQ2 KDM2B KIAA0319L KIAA1958 KIF21B KIF26B KIR3DL2 KPNB1 LACTB LAMA4 LAMP2 LAMP3 LAP3 LAT2 LDAF1 LDB1 LDB3 LDHC LEFTY2 LGALS3BP LGALS8 LGALS9 LGALS9B LGALS9C LGALSL LILRA1 LILRA5 LILRA6 LILRB2 LILRB3 LILRB5 LIPJ LIPN LMO1 LMO2 LPAR1 LPAR6 LPCAT2 LPIN2 LRIF1 LRRC25 LRRFIP2 LRRK2 LYN LYSMD2 MAFB MAGEA9 MAGEB1 MAK MANEA MAP1B MAP2K3 MAP3K5 MAP3K7CL MARCHF1 MARCHF5 MARCHF8 MARCKS MATCAP1 MATN1 MBNL3 MBOAT7 MCHR1 MCL1 MCOLN1 MDK MED14 MEF2A MEFV MEGF11 MFAP4 MICAL2 MINDY1 MIPOL1 MKRN2OS MLPH MMP21 MOB3C MORC3 MOV10 MPEG1 MPP1 MS4A4A MS4A6A MS4A7 MSR1 MT1A MT1G MT2A MTMR6 MTRR MUC21 MX1 MX2 MXD1 MXI1 MYL2 MYL4 MYO10 MYOF N4BP1 N4BP2L2 NABP1 NADK NAIP NAMPT NBN NCF1 NCF2 NCOA2 NCOA7 NDST4 NECAP2 NECTIN2 NEK11 NEK7 NEXN NFIC NFIL3 NIBAN1 NKX6-3 NLGN3 NLRP3 NME2 NME8 NOD1 NOL4L NQO1 NR1D1 NRBF2 NRXN2 NT5C2 NT5C3A NTNG2 NUB1 NXNL1 NXNL2 OAS1 OAS2 OAS3 OASL OR2A25 OR2T34 OR2W3 OR4A47 OR4D5 OR51F1 OR51M1 OR6C2 OR8U9 OR9G1 ORC4 OSBP2 OSBPL1A OSBPL6 OSGIN2 P2RY12 P2RY13 P2RY14 PACSIN2 PARP11 PARP12 PARP14 PARP8 PARP9 PATL1 PCBD2 PCDH7 PCGF5 PCMTD1 PDE5A PDK4 PDZD11 PEAK3 PELI1 PFKFB2 PFKFB3 PFKL PGA3 PGAP1 PGM5 PHACTR2 PHC2 PHF11 PIK3AP1 PILRA PIP4K2A PIP4P2 PIWIL4 PKD2L1 PKLR PKN2 PKNOX1 PLAGL1 PLAUR PLCH1 PLD1 PLEKHG6 PLSCR1 PLSCR4 PLVAP PLXDC2 PMAIP1 PML PNPT1 POTEJ POU6F2 PPIE PPM1A PPM1K PPP1R15A PPP1R3B PPP2R2C PRAMEF10 PRDM16 PRKAG2 PRKCE PRKD2 PROSER1 PRP4K PRR5 PRTG PSEN1 PSG6 PTGS2 PTK2B PTPRC PTPRN2 PTPRU QKI R3HDML RAB24 RAB31 RABGAP1L RALB RAMP2 RARRES1 RASGRP3 RASGRP4 RBCK1 RBM43 RBM47 RBMS1 RBMS2 RBMXL2 RCAN2 RCBTB2 REPS2 RESF1 RFT1 RFX4 RGL1 RGS22 RHD RICTOR RIGI RIN2 RIPK2 RLIM RNASEL RNF122 RNF128 RNF13 RNF14 RNF144B RNF149 RNF19B RP2 RRM2B RSAD2 RSPH9 RTP4 RUBCN RUFY4 S100A7 SAMD4A SAMD9 SAMD9L SAT1 SAXO2 SCAF11 SCGB3A1 SCIMP SCLT1 SCPEP1 SDCBP SELL SENP7 SEPTIN4 SERPINA1 SERPING1 SESTD1 SFTPD SH2D4B SH2D7 SHFL SHTN1 SIGLEC1 SIGLEC5 SIGLEC7 SIPA1L2 SLA SLC10A1 SLC11A1 SLC14A1 SLC16A11 SLC16A3 SLC17A1 SLC22A15 SLC22A4 SLC22A9 SLC24A1 SLC25A24 SLC25A37 SLC25A53 SLC27A3 SLC2A11 SLC2A14 SLC30A3 SLC31A2 SLC4A1 SLC5A9 SLC6A6 SLC6A9 SLFN12 SLIT3 SMAD5 SMAP2 SMCHD1 SMIM43 SNCA SNN SNTB1 SNX10 SNX21 SNX6 SOCS1 SP100 SP110 SP140 SPATA31A7 SPATA31D1 SPATS2L SPP1 SRGAP2 SSTR3 ST3GAL6 ST8SIA4 STAM2 STAT2 STK3 STOM STX11 STX3 SYCP3 SYNE3 SYNJ1 SYT10 SYTL3 TACSTD2 TANK TAP2 TAS1R2 TAS2R43 TBC1D24 TBC1D28 TBX22 TCHH TCN2 TDRD7 TEK TENT5A TESC TFEC TGM1 THAP10 THEMIS2 TIMM10 TIMP2 TLE4 TLR4 TLR6 TLR7 TLR8 TMBIM1 TMEM121B TMEM123 TMEM140 TMEM236 TMEM252 TMEM255A TMEM268 TMEM273 TMEM278 TMOD2 TNFAIP6 TNFRSF10B TNFRSF10C TNFRSF1A TNFSF10 TNFSF13B TNK1 TOR1B TRAFD1 TRANK1 TREM1 TREML2 TRIB2 TRIM14 TRIM21 TRIM22 TRIM5 TRIM56 TRIM58 TRIM6 TRUB1 TSC22D1 TSC22D3 TSPAN12 TSPAN5 TSPAN7 TTC21A TTC28 TTC39B TUFT1 TYMP UBE2D3 UBE2L6 UBE2W UBQLNL UCP1 UMODL1 UNC5B UNC93B1 USP1 USP15 USP18 USP25 USP32 VAV3 VN1R1 VSIG10L WDFY1 WDR17 WDR38 XAF1 XPO4 XRN1 ZBP1 ZBTB34 ZC3HAV1 ZCCHC2 ZFYVE26 ZNF200 ZNF366 ZNF438 ZNF618 ZNF652 ZNF684 ZNF713 ZNF765 ZNF771 ZNFX1
Column: Table_1.xlsx-S3-DEGs-Unnamed_26

Genes (808): AASS ABCB4 ABCC5 ABLIM1 ACKR1 ACOT11 ACP3 ACP4 ACSM5 ACTRT1 ADAM29 ADD2 ADGRE3 ADGRG3 ADIPOR1 AFF3 AGBL1 AGXT AHSP AJUBA AK4 AKAP12 AKNAD1 ALAS2 ALDH1L1 ALDH5A1 ALDOA ALDOB ALPL AMACR AMER2 AMOTL1 AMPD3 ANGPT1 ANGPTL8 ANKH ANKUB1 ANO1 ANO9 ANXA10 AOC3 AP2A1 APBA2 APOBEC4 AQP12B AR ARAP3 ARHGAP11A ARHGAP35 ARHGEF40 ARL4A ARRB1 ARSD ASAP3 ASB11 ASCC2 ATG4B ATG9B ATOH7 ATP2A1 ATRNL1 ATXN10 AVP AZIN2 B3GAT1 BAIAP2 BANK1 BBOF1 BCL2L1 BCORL1 BCR BDKRB1 BDKRB2 BDNF BEND4 BEST3 BHMT BICD2 BICDL2 BLVRB BMP10 BMP2K BMX BPIFA1 BRD4 BRICD5 BSG BTBD9 C14orf180 C16orf54 C19orf33 C1orf116 C1orf146 CA1 CA4 CABP1 CACNA2D3 CACNG6 CAMK1D CAMK2A CAP2 CARNS1 CASS4 CASTOR1 CCDC13 CCER1 CCL4L1 CCN2 CCN6 CCNJL CD1E CD22 CD244 CD82 CDC34 CDH10 CDH2 CDH20 CDH24 CDHR3 CDY1 CDY1B CELF4 CEP170 CETN3 CFAP418 CFAP68 CHD3 CHIC1 CHRNB3 CLEC2A CLEC9A CLMB CMTM2 CMTM3 CNFN CNPPD1 CNTNAP2 CNTNAP4 COX18 CPAMD8 CPSF4L CR2 CREB3L1 CRIP2 CRTAP CSMD2 CST11 CTSE CTSF CTTN CUL3 CXCL16 CXCL6 CXCR5 CYBRD1 CYP19A1 CYP27A1 CYP2A7 CYP4F12 DACH1 DAPK2 DBNDD1 DBP DCAF12 DCAF4L1 DCAF6 DDR1 DEAF1 DGAT2 DLK2 DMRTA2 DMRTB1 DMTN DNA2 DNAH14 DNAJB2 DNAJC30 DNAJC5B DOK7 DPEP3 DPM2 DPT DPYSL5 DRC11 DSC1 DSC2 DSCAM DTNA DTNB DUX3 DYRK2 E2F6 EBAG9 EBF1 EBF2 ECRG4 EDAR EEIG1 EFHC2 EFS EIF6 ELAPOR1 ELAVL3 ELFN1 EPB41 EPB41L1 EPB41L4B EPB42 EPHA1 ERVV-2 ESPN ESPNL F2RL1 F3 FAM131B FAM204A FARP1 FATE1 FAXDC2 FBRSL1 FBXO7 FBXO9 FBXW9 FCER1A FCGR3A FCHO1 FCRL2 FCRL3 FCRLA FEZ1 FGF18 FIBCD1 FKBP8 FMNL3 FOXA2 FOXC2 FOXE3 FOXI1 FRMD4B FRMPD3 FSIP2 FTHL17 FXYD7 FZD7 G6PC1 GABRB3 GAD1 GAGE12J GAK GAL3ST4 GALE GATA1 GDF1 GDNF GIMD1 GJC2 GLRX5 GLUL GMPPB GMPR GNA12 GOLGA7 GOLGA8A GPA33 GPC2 GPR146 GPR153 GPR158 GPR162 GPR68 GPX2 GPX6 GRB10 GRHL1 GRID2 GRIN3B GRM2 GRPR GRXCR2 GSDMB GTF2IRD2 GUCA2A GUCD1 GUCY1A2 GUK1 GYPC H3C2 HABP4 HAGH HAP1 HBD HBE1 HBG1 HBG2 HBQ1 HCAR3 HCN2 HEMGN HEY1 HIVEP3 HLA-DOA HLA-DQB1 HLA-DRB4 HMBS HMGA2 HNRNPA1L2 HOATZ HOXC10 HOXD3 HPR HPS1 HRK HTR3A HVCN1 HYAL1 HYAL4 HYDIN ICAM3 ID3 IFNL1 IFT70A IGF1R IGF2BP2 IGFBP3 IL17C IL1R1 IL1RAP IL23A IMPACT INKA2 IQCH IQCJ IRF6 IRS2 ISLR ITGB4 ITGB5 ITPRIPL1 JAKMIP1 KASH5 KAZN KCNG4 KCNH2 KCNJ10 KCNQ4 KDM2B KDM4B KEL KLC3 KLF1 KLK6 KPLCE KREMEN1 KRT1 KRT23 KRT3 KRT6B KRT79 KRTAP10-10 L1CAM LAMC3 LARGE2 LCE1B LDB3 LDHAL6A LEMD1 LHFPL4 LIPG LIPJ LLGL2 LMNA LOC728743 LPA LRRC15 LRRC43 LRRFIP2 LRTM2 LSS LST1 LTC4S LY6G5B LYPD2 LYPD3 LYPD5 MACF1 MADD MAG MAGEA6 MAGEA9 MAGED4B MAK MAL MAMLD1 MAP1S MAP2K3 MAP3K4 MAP7 MAPRE3 MARCHF3 MARCHF8 MARK1 MBD2 MBNL3 MCF2L MCHR1 MCOLN1 MED22 MED25 MEGF10 MEGF6 MEOX1 MFAP4 MGP MICAL2 MID2 MIMS2 MKRN1 MKRN3 MLPH MMP21 MMP28 MNMIP1 MNX1 MORN3 MPP1 MPRIP MPZL1 MRGPRE MRGPRX4 MROH8 MS4A1 MS4A13 MS4A6E MSLN MTRR MUC6 MXI1 MYBPH MYL4 MYO3B MYOG NAIP NAV2 NBPF10 NCAM1 NDRG2 NECAB2 NECAP2 NECTIN1 NEK10 NELL2 NEUROG3 NFE2L3 NFIX NHS NIBAN3 NINJ2 NIPSNAP3B NLRP1 NLRP6 NME2 NME4 NOG NOL4L NOXA1 NOXO1 NPR3 NR1D1 NR3C1 NR6A1 NRCAM NRG1 NSG1 NT5E NTN3 NUTM2F OAZ2 ODAD4 OLFM1 OLIG1 OLIG2 ONECUT2 OPN3 OR11A1 OR2A1 OR2A25 OR2T33 OR2T34 OR2W3 OR2Z1 OR4B1 OR4D6 OR4K17 OR4L1 OR51A7 OR51F1 OR51M1 OR52B6 OR5K4 OR8J3 OSBP2 OTOGL OTUD7A P4HTM PAH PASK PATJ PBX1 PCARE PCBD2 PCBP2 PCBP3 PCDH15 PCDH7 PCDHB3 PCSK1N PCSK9 PDE8A PDE8B PDZK1IP1 PFKL PGM5 PHLDB1 PHOSPHO1 PI3 PID1 PIF1 PINK1 PIP4K2A PITHD1 PKNOX1 PKP2 PLAAT1 PLAAT5 PLCH1 PLEK2 PLEKHG1 PLEKHG5 PLLP PLPPR5 PLVAP PLXNA4 PLXND1 PMEPA1 PMP22 PNPLA7 POLL POTEJ POU6F2 PPIL3 PPM1A PPM1F PPM1N PPP1R1B PPP1R37 PPP2R2C PRAMEF10 PRAMEF12 PRDM9 PROS1 PROSER1 PRR14L PRRG3 PRRT1 PRRX1 PRSS23 PRSS58 PSD3 PTGDR2 PTH PTPN21 PTPN6 PTPRC PTPRK PVALB PXMP4 QTGAL R3HDM4 RAB25 RAB3IL1 RAB6B RAET1G RALGPS1 RAMP2 RAMP3 RARRES1 RASSF2 RBM38 RBM41 RELL1 REPS2 RET RFLNB RFPL2 RFX2 RFX5 RILP RIPK4 RLBP1 RMND5A RNASEH2C RNF10 RNF11 RNF14 RNF17 RNF44 ROPN1B RPGRIP1 RPL3L RPS23 RPS6KA5 RPSA2 RRH RSPH10B RTF1 RTN1 RUBCNL RUNDC3A SACK1F SAMD11 SAMD12 SAXO2 SCGB3A1 SCGN SCN5A SCUBE1 SCUBE2 SEC14L4 SEC24B SELENBP1 SEMA6B SENP7 SERINC5 SERPING1 SERTM1 SESN3 SFRP2 SFTPD SH2D5 SH3RF3 SHARPIN SHC2 SHF SHISA7 SIGLEC10 SIGLEC8 SIM2 SIRPG SLC10A1 SLC13A3 SLC14A1 SLC16A13 SLC22A17 SLC25A37 SLC25A39 SLC25A41 SLC25A53 SLC26A11 SLC2A11 SLC30A3 SLC43A3 SLC46A2 SLC48A1 SLC4A1 SLC6A8 SLC6A9 SLC9A7 SLC9B2 SLIT3 SLITRK1 SLPI SMAD5 SMIM24 SMIM43 SMOX SMPD2 SMPD3 SMR3B SNCA SOBP SORL1 SOX12 SOX7 SPATA31A6 SPDEF SPIB SPICE1 SPINK8 SPINK9 SPNS3 SPP1 SPRY4 SPRYD3 SPTBN4 SRGAP3 SRPK2 SRRD ST8SIA1 STAT5B STK31 STMN3 STPG3 STRADB SUFU SULF2 SUSD4 SYCP3 SYN3 SYT17 SYT7 SYT9 TAC1 TAGLN2 TALDO1 TAS1R2 TAS2R43 TBC1D17 TBC1D21 TBC1D28 TBC1D4 TBL1X TBX22 TBXT TCF7 TEAD2 TEK TESC TGFB1I1 TGM2 TGM3 TGM6 TIAM2 TIGD3 TMC3 TMCC1 TMEM102 TMEM191B TMEM204 TMEM253 TMEM86B TMIE TMOD1 TMPRSS3 TMPRSS9 TNFRSF10B TNFRSF10C TNFRSF9 TNRC6C TNS1 TOGARAM2 TPPP3 TRIM10 TRIM58 TRIM7 TRIM74 TRIML1 TSPAN2 TSPAN5 TSPYL2 TTC9 TUBB2A TUBB4A TXNDC12 UBASH3A UBB UBL7 UBXN6 UBXN7 UGT2B17 UNC119 UNC13A UPP1 USP21 USP48 UXS1 VENTX VMO1 VN1R1 VSIG8 VWCE WAPL WDR17 WDR89 WFDC12 WFDC2 WIPF1 WLS WNK1 WNT10B YBX3 ZCCHC14 ZCCHC18 ZDHHC19 ZFYVE28 ZNF219 ZNF280C ZNF3 ZNF365 ZNF493 ZNF540 ZNF580 ZNF599 ZNF654 ZNF705A ZNF771 ZNF780B ZXDC
Column: Table_1.xlsx-S3-DEGs-Unnamed_28

Paper: PMC10912564 (part 3 of 10)
